Paper: PMC8705858
Source: Rummagene, which extracts columns of genes from supplementary tables. Genes are given as human symbols even where the study used another organism, and not in the table's order.

Column: molecules-26-07589.nxml--Gene
Caption: Scientific in Thermal Cycler Dice Real Time System III (TaKaRa). Primers are listed in **Table 1**  List of primersNGALKIM-1TNF-αIL-6IL-1βMCP-1NOX4CatalaseMnSODGAPDH
Genes (6): CCL2 GAPDH HAVCR1 IL6 LCN2 NOX4
